Paper: PMC6301777 (part 3 of 4)
Source: Rummagene, which extracts columns of genes from supplementary tables. Genes are given as human symbols even where the study used another organism, and not in the table's order.

Column: pone.0208915.s006.xlsx-lists_to_table-CD4_T_1
Caption: and tables for the validation dataset are found in S1 Table, S4 Fig and **S6 File**  Complete CpG and gene lists for robust panels generated from validation dataset.(XLSX)  Click here for additional data file
Genes (2121): AAK1 ABCA2 ABCC1 ABCC10 ABCF1 ABCG1 ABCG4 ABHD14A ABHD14B ABHD15 ABHD16A ABHD17B ABHD4 ABI1 ABI3 ABL1 ABL2 ABLIM1 ABRAXAS1 ABT1 ABTB1 ABTB2 ABTB3 ACACA ACER3 ACOT7 ACOT8 ACOXL ACP5 ACSF3 ACSL1 ACSL6 ACSM6 ACSS2 ADAM23 ADAMTS12 ADAP1 ADAP2 ADAR ADARB1 ADARB2 ADCY3 ADCY9 ADD1 ADD3 ADGRG1 ADGRG5 ADGRG6 ADGRG7 ADM2 ADORA2A ADPRH ADSL ADTRP AEN AFAP1 AFF2 AFG2A AGAP3 AGMAT AGPAT1 AGRP AHCYL1 AHCYL2 AHDC1 AHI1 AHNAK AHRR AHSP AIFM2 AIP AJAP1 AK8 AKAP11 AKAP13 AKNAD1 AKR1B1 ALDH1A2 ALDH1L1 ALDH3A1 ALDH3B1 ALDOA ALKBH3 ALOX15 ALOX5AP ALPK1 ALPK2 AMOTL1 AMPD2 ANAPC13 ANAPC16 ANGPT4 ANK1 ANKFY1 ANKH ANKRD11 ANKRD27 ANKRD34A ANKRD42 ANKRD55 ANO9 ANTXR2 ANXA5 ANXA6 AOAH AP2A2 AP3M2 AP4M1 APBA1 APBA2 APBB1 APLP2 APOBEC2 APOBEC4 APOL1 APOLD1 ARHGAP25 ARHGAP26 ARHGAP35 ARHGAP45 ARHGDIB ARHGEF1 ARHGEF3 ARHGEF39 ARHGEF7 ARID1B ARID3A ARID5B ARL5C ARMC2 ARMC5 ARMH1 ARPC2 ARPC5 ARPP21 ARSB ARSG ARVCF ASB1 ASB2 ASCC1 ASPH ASPSCR1 ATF5 ATF6 ATG10 ATG14 ATG7 ATN1 ATP10D ATP11A ATP1B1 ATP2A2 ATP5F1D ATP5MG ATP6V0D1 ATP6V0E2 ATP6V1C1 ATP6V1H ATP8B1 ATP8B2 ATPAF1 ATXN1 ATXN7 ATXN7L1 AUTS2 AVP AXIN2 AXL B3GALT4 B3GNT3 B3GNT6 B4GALNT3 B4GALT1 B4GALT4 BABAM2 BAG3 BAG6 BAHD1 BAIAP2 BAK1 BANK1 BATF2 BATF3 BAZ2A BBC3 BCAP31 BCAR3 BCAS4 BCAT1 BCKDK BCL11A BCL11B BCL2 BCL2L14 BCL2L2 BCL6 BCL7A BCL9 BEST4 BGLAP BIN2 BIN3 BIRC2 BMAL2 BMI1 BMP1 BNIP5 BRD9 BSCL2 BST2 BTBD19 BTBD3 BTBD7 BTBD9 BTG3 BUB3 BZW2 C10orf105 C11orf21 C12orf57 C1QL4 C1QTNF2 C1orf174 C1orf21 C2CD2 C2CD4D C2CD5 C2orf76 C3orf18 C3orf52 C3orf62 C6orf47 C7orf25 C9orf50 CAB39 CABLES1 CACHD1 CACNA1C CACNA1I CACUL1 CALCOCO2 CALD1 CAMK1G CAMK2D CAMSAP1 CAMTA1 CAMTA2 CAPN1 CAPN12 CAPN3 CAPN7 CAPZA2 CAPZB CARD11 CASC3 CASP1 CASQ2 CATSPERB CATSPERQ CAVIN1 CBL CBLL1 CBX2 CBX4 CBX7 CC2D1B CC2D2A CCDC122 CCDC137 CCDC146 CCDC167 CCDC17 CCDC57 CCDC6 CCDC62 CCDC82 CCDC83 CCDC88C CCL18 CCL20 CCL27 CCND3 CCNDBP1 CCNG2 CCR4 CCR6 CCR7 CCR8 CCR9 CCRL2 CCSAP CD19 CD2 CD200 CD22 CD226 CD244 CD27 CD28 CD300A CD300LB CD34 CD38 CD4 CD40LG CD44 CD47 CD5 CD58 CD5L CD6 CD72 CD82 CD8A CD96 CDC14A CDC37 CDC42BPB CDC42EP1 CDC42EP3 CDH22 CDH23 CDK12 CDK17 CDK2 CDK5 CDK6 CDKAL1 CDKN1A CDKN1C CDPF1 CDR2 CELF2 CENPF CENPM CENPT CENPW CEP112 CEP63 CEP76 CERS5 CERS6 CFAP43 CFAP73 CFAP97 CHCHD6 CHD2 CHD3 CHD7 CHFR CHI3L2 CHLSN CHMP4B CHMP7 CHN2 CHRM3 CHRNA3 CHRNB3 CHRNE CHST11 CHST12 CHSY1 CIAO1 CIB3 CIITA CILP CILP2 CIROZ CIT CLC CLCF1 CLDN1 CLDN2 CLDND2 CLEC16A CLEC3B CLIP2 CLIP4 CLMP CLNK CLOCK CLTC CLYBL CMIP CMSS1 CNIH2 CNIH3 CNIH4 CNKSR3 CNNM3 CNPPD1 CNR2 CNTF COA8 COG4 COL17A1 COL18A1 COL19A1 COL23A1 COL5A1 COL5A2 COL9A2 COMMD7 CORO1B COX10 COX18 CPM CPNE4 CPNE5 CPT1A CPTP CRACR2B CREB3L4 CREBBP CREG2 CRTC3 CRYBB1 CRYL1 CSDE1 CSF3R CSGALNACT1 CTDSP1 CTDSPL CTF1 CTLA4 CTNNBIP1 CTSB CTSD CTSL CTTN CUBN CUL3 CUL9 CUX1 CUX2 CWF19L1 CXCR6 CXXC5 CYBC1 CYFIP2 CYLD CYP2S1 CYP46A1 CYRIA CYSTM1 CYTH3 CYTIP DAB2IP DALRD3 DAZAP2 DBH DBNDD1 DBNDD2 DCBLD2 DCHS1 DCHS2 DCP2 DCST2 DCTN1 DDAH2 DDIT4 DDOST DDR1 DDX19B DDX42 DEFB129 DENND11 DENND1C DENND5A DEPDC1B DESI2 DGAT2 DGKA DGKD DGKZ DGLUCY DHRS3 DHRS7 DHX15 DHX34 DHX36 DHX58 DHX8 DHX9 DIP2A DIP2B DIP2C DIPK1A DIPK2B DIS3L DLC1 DLG5 DLGAP2 DLGAP4 DLL4 DMTN DNAAF5 DNAH1 DNAH10 DNAI2 DNAI4 DNAI7 DNAJB14 DNMT1 DNMT3A DOCK10 DOCK9 DOHH DOT1L DPF2 DPF3 DPP4 DRAM1 DRAXIN DRC4 DSCC1 DSE DTNBP1 DTX3L DTX4 DUSP16 DUSP5 DUSP6 DUT DYM DYNC1LI1 DYRK2 E2F2 ECE1 ECHDC2 EDAR EDARADD EEFSEC EEIG1 EFHD2 EFNA5 EFR3A EGLN2 EGLN3 EGR1 EGR2 EHD1 EHMT1 EIF2AK2 EIF2B3 EIF4G1 EIPR1 ELFN1 ELK3 ELOVL5 ELOVL6 ELP3 EML4 ENAM ENTHD1 ENTPD1 ENTPD4 EOGT EOMES EP400 EPGN EPHB3 EPHB6 EPHX4 EPOP EPS15 ERCC4 ERGIC1 ERI2 ERO1B ERVFRD-1 ESD ESPN ESR1 ESYT2 ETFB ETFRF1 ETS1 ETV6 EVPLL EXD3 EXOC2 EXOC3 EXOC4 EXOC6B EXOC8 EXOSC4 EYA3 EZH1 EZR F2 F2R F2RL1 F2RL3 F5 FAAP20 FABP5 FADS1 FAIM FAM107B FAM114A1 FAM117B FAM124B FAM167A FAM171A1 FAM178B FAM184A FAM53B FANCA FANCE FASN FASTKD3 FASTKD4 FASTKD5 FAXDC2 FBH1 FBLIM1 FBLN5 FBLN7 FBP1 FBRSL1 FBXL14 FBXL16 FBXL17 FBXL18 FBXL5 FBXL6 FBXO10 FBXO11 FBXO16 FBXO21 FBXO32 FBXO36 FBXO47 FBXO6 FBXW8 FCGRT FGD2 FGF11 FGFBP2 FGFR1 FGGY FGR FHIT FHL3 FHOD1 FILIP1L FITM1 FKBP1A FKBP5 FKBPL FLOT1 FLT1 FLT3LG FMN1 FMNL1 FMNL3 FNDC9 FNTB FOLR2 FOSL2 FOXK1 FOXK2 FOXN2 FOXN3 FOXP1 FRMD4A FRYL FUT7 FUZ FXR2 FXYD7 FYB1 FYCO1 FYN FZD1 G6PD GAB2 GABRD GAK GAL GALM GALNS GALNT18 GALNT2 GALNT5 GALNT6 GALR2 GALT GAPVD1 GAS7 GATA3 GATAD2B GATD3 GDF10 GEMIN7 GET1 GFI1 GFOD1 GFRA3 GGA1 GGH GGT1 GHITM GIMAP1 GIMAP5 GIMAP7 GIMAP8 GIPC1 GJB6 GJC1 GLB1L2 GLCCI1 GLIS3 GLT1D1 GLUL GMPR2 GNAQ GNG3 GNG8 GNPDA1 GNPNAT1 GOLGA3 GOLGA7 GOLIM4 GP5 GPC1 GPD1 GPD1L GPR107 GPR157 GPR15LG GPR17 GPR183 GPRIN3 GPSM3 GPX2 GPX4 GRAMD2B GRAMD4 GRB10 GRIN3A GRIP2 GRK4 GRK5 GRK6 GRM2 GRN GRPEL2 GSAP GSDMA GSG1 GSG1L GSK3A GSTM4 GTF2F2 GTF2H3 GTF2IRD1 GTF3C5 GUCY2D GYPC H1-1 H2AZ2 H3-3B HADHA HAGHL HBS1L HCAR1 HCFC1 HDAC3 HDAC4 HDAC5 HDAC7 HDGFL3 HEATR4 HECA HECW2 HELQ HELZ HELZ2 HEMK1 HERC1 HERPUD1 HES1 HFE HFM1 HGSNAT HHLA2 HID1 HIPK1 HIPK2 HIVEP2 HIVEP3 HLA-DMB HLA-DOA HLA-DPA1 HLA-DPB1 HLA-DRA HLA-E HLCS HLTF HM13 HMCES HMGN1 HMGN3 HMGXB4 HNRNPLL HOOK1 HOPX HORMAD2 HOXB7 HPCAL1 HRH2 HROB HS3ST3B1 HSD11B1 HSF2 HSH2D HSPA4 HSPA9 HSPG2 HTR6 HVCN1 HYKK ICAM1 ICAM3 ICE2 ICOS IDH3A IFFO2 IFI30 IFRD1 IFT122 IFT140 IFT88 IFTAP IGDCC4 IGF1R IGF2R IGFBP5 IGFL2 IGSF11 IKBKB IKBKG IKZF1 IKZF3 IL10 IL15RA IL16 IL18RAP IL19 IL1R2 IL1RAP IL21 IL21R IL23A IL24 IL27 IL27RA IL36B IL36G IL37 IL6R IL6ST IL7R ILDR1 ILDR2 IMMP2L IMMT INCA1 INPP1 INPP4B INPP5A INPP5B INPP5D INPP5E INPP5F INTS1 INTS6 IP6K1 IPCEF1 IQCE IQCN IQGAP2 IQSEC1 IRAK3 IRAK4 IRF2BPL IRF4 IRF5 IRF7 IRS1 ITGA11 ITGA2 ITGA4 ITGA6 ITGAM ITGAX ITGB1BP1 ITGB2 ITGB6 ITGB7 ITGBL1 ITM2C ITPA ITPK1 ITPKB ITPR3 ITPRIPL1 ITSN2 IVD JAG2 JARID2 JAZF1 JCAD JDP2 JMJD1C JMJD6 JPH2 JUP KALRN KANSL1L KAT6A KAT6B KAT7 KCNG3 KCNH2 KCNJ1 KCNJ10 KCNJ15 KCNJ5 KCNK12 KCNK15 KCNK3 KCNN3 KCNQ1 KCTD10 KCTD2 KCTD21 KCTD5 KDM2B KEAP1 KIAA0319L KIAA0513 KIAA0930 KIAA1217 KIAA1671 KIDINS220 KIF1B KIF21A KIF21B KIF26B KIF6 KIFC3 KIRREL1 KISS1R KLF16 KLHDC8A KLHDC9 KLHL17 KLHL2 KLHL21 KLHL23 KLHL25 KLHL29 KLHL42 KLK1 KLLN KLRG1 KMT2C KMT2E KMT5B KPTN KRAS KRT1 KRT18 KRT8 LACC1 LAGE3 LAMB1 LAMB2 LARP1 LASP1 LAT LATS2 LBH LBR LCK LDAH LDB1 LDB3 LDLRAD1 LDLRAD4 LEF1 LETM1 LFNG LGALS12 LGALS14 LGALS3 LGALS3BP LGALS8 LGMN LIF LIMD1 LIMK1 LIMK2 LIMS2 LIN28A LINS1 LIPC LIPT1 LMAN1 LMF1 LMNTD2 LMO4 LMO7 LMTK2 LONP1 LPAR5 LPAR6 LPCAT1 LPP LRCH1 LRFN3 LRP4 LRP6 LRRC28 LRRC43 LRRC73 LRRC75B LRRC8B LRRN3 LSM11 LSMEM1 LST1 LTB LTBP3 LTC4S LTK LTO1 LUC7L2 LY6G5C LY6G6C LY86 LY96 LYL1 LYPD3 LYRM9 LZTFL1 MACF1 MAD1L1 MAEA MAF MAG MAGI1 MAL MALT1 MAML2 MAN1A1 MAN1B1 MAN1C1 MANBAL MAP1A MAP1LC3B2 MAP3K1 MAP3K20 MAP3K4 MAP3K5 MAP3K8 MAP4K4 MAP7 MAPKAP1 MAPKAPK2 MAPRE2 MARK3 MATK MATR3 MBD4 MBNL1 MCF2L MCFD2 MCHR1 MCM7 MCMDC2 MCPH1 MCRIP1 MCTP2 MCUB MED1 MED10 MED14 MED20 MEF2D MEGF11 MEGF6 MELTF MEOX1 METAP1 METTL17 MFGE8 MFHAS1 MGARP MGAT1 MGAT4A MGAT5 MGAT5B MGLL MGMT MGP MIA MIA2 MICAL2 MICOS10 MIER1 MINDY1 MINK1 MINPP1 MLC1 MLLT10 MLLT6 MLXIP MMAA MMADHC MMP9 MMRN2 MMS19 MNAT1 MNDA MNMIP1 MOB4 MOGAT3 MOSMO MOSPD3 MPG MPIG6B MPRIP MRC2 MREG MRM1 MRPL18 MRPL34 MRPL52 MRPS18C MRTFB MRTO4 MSANTD1 MSC MSH5 MSI1 MSI2 MSL3 MSMO1 MSRA MSRB2 MT2A MTCL1 MTHFD1L MTHFR MTIF2 MTMR11 MTRR MTSS1 MTUS1 MUC12 MUC17 MUC4 MVB12A MVB12B MX1 MXRA7 MYCN MYH10 MYLK3 MYO15B MYO1C MYO1D MYO1F MYO3B MYOM2 MZF1 N4BP2 N4BP2L1 N4BP3 NAA16 NAB2 NADK NADK2 NAGS NBN NCALD NCAPD3 NCAPG2 NCAPH2 NCK1 NCK2 NCOA2 NCOA5 NCOR2 NCR2 NDE1 NDFIP2 NDRG2 NDUFAF3 NDUFS5 NECAP2 NEDD1 NEK7 NEMP2 NEURL4 NFATC1 NFATC3 NFATC4 NFIA NFIC NFKB1 NHERF2 NINJ2 NIPAL3 NKD1 NKG7 NME5 NME7 NME9 NMRK1 NOL10 NOL9 NOLC1 NOP14 NOS1AP NOS3 NOSIP NOTCH4 NPAS2 NPAT NR1H3 NR2F6 NR4A3 NRDC NRROS NRXN2 NSD3 NSMAF NSMCE1 NSMCE2 NSMF NT5DC2 NT5DC3 NTN1 NUBP1 NUDC NUDT4 NUDT4B NUP210 NUP43 OCEL1 OCIAD2 ODF2L OGFR OGFRL1 OLFM2 OPN3 OPRM1 OR4D11 OR5AU1 OR6X1 OSBPL5 OTULIN OXLD1 OXNAD1 P2RY1 P2RY11 P2RY6 P4HA3 PACC1 PACS1 PAGE2B PALD1 PALLD PAM PANK4 PANX2 PARD3 PARD3B PARP12 PARP14 PARVA PARVB PARVG PASK PATE3 PAX7 PBX2 PCBP3 PCBP4 PCCA PCCB PCGF3 PCID2 PCNX1 PCNX2 PCSK7 PDCD1 PDE2A PDE4A PDE4D PDE4DIP PDE6A PDE6G PDE7B PDE8B PDGFD PDGFRB PDS5B PDXK PDXP PEAK3 PEBP4 PECR PEDS1 PEDS1-UBE2V1 PELI2 PER2 PEX2 PEX6 PFDN1 PFKFB3 PFN4 PGBD2 PHACTR2 PHB1 PHEX PHF12 PHF19 PHF20L1 PHLDA2 PHTF1 PHYHD1 PIEZO1 PIGQ PIGR PIGV PIK3AP1 PIK3CD PIK3R3 PIM2 PIP4K2A PIP5K1C PITHD1 PITPNC1 PITPNM2 PITPNM3 PKM PKN1 PLAAT3 PLAC8 PLAGL1 PLAT PLB1 PLCG2 PLCL1 PLEC PLEK PLEKHA1 PLEKHA2 PLEKHA6 PLEKHA7 PLEKHB1 PLEKHF1 PLEKHG3 PLEKHG5 PLEKHG7 PLEKHN1 PLEKHO2 PLK3 PLPP1 PLSCR3 PLXDC1 PLXNA2 PLXND1 PMCH PMEL PNKD PNLDC1 POFUT3 POLE POLE4 POLR1A POLR3GL POMT1 PON2 POP4 PPAN-P2RY11 PPCDC PPIF PPM1F PPM1H PPP1R3E PPP2R5C PPP3CA PPP3CC PPP4R3A PPP6C PPT2 PRAM1 PRDM11 PRKAR1B PRKAR2A PRKCA PRKCB PRKCE PRKCH PRKCI PRKCZ PRKD3 PRKDC PRMT8 PROCR PRPF8 PRPSAP1 PRR5 PRR5-ARHGAP8 PRRC2B PRRT1 PSEN2 PSMB4 PSMB9 PSMG2 PSMG4 PSTPIP1 PTCRA PTDSS1 PTGDR2 PTGES PTGFRN PTHLH PTK7 PTMS PTP4A1 PTP4A2 PTPMT1 PTPN22 PTPN6 PTPRCAP PTPRJ PTPRK PTPRN2 PTPRO PTPRU PTS PTTG1IP PUM1 PURA PUS7 PUS7L PWWP2B PYGM PYY QDPR R3HCC1 R3HCC1L RAB11FIP1 RAB11FIP4 RAB19 RAB27A RAB35 RAB37 RAB43 RAB4B RAB7A RAB8B RABIF RACGAP1 RAD51B RAD51D RAF1 RAG2 RALGPS2 RAP1A RAP1GAP2 RAPGEF3 RARA RARG RASA3 RASAL1 RASGRP1 RASSF1 RASSF3 RASSF5 RB1 RB1CC1 RBKS RBM38 RBM47 RBM5 RBMS1 RCAN3 RCSD1 REC8 RECQL5 RELL2 REM2 RERE RETNLB RETREG1 RGCC RGL1 RGS10 RGS12 RGS3 RGS9 RHBDD1 RHBDD2 RHBDF2 RHBDL3 RHNO1 RHOBTB1 RHOQ RHOT2 RHOU RHPN1 RIIAD1 RIN1 RIN3 RINL RIOX1 RIPK2 RIPOR2 RLBP1 RLF RLN3 RMP64 RNASE1 RNASE2 RNASEH2B RNASET2 RNF112 RNF138 RNF149 RNF157 RNF168 RNF214 RNF24 RNF39 RNF8 RNLS ROBO4 ROR1 RORA RORC RPA3 RPH3AL RPS18 RPS6KA1 RPS6KA2 RPTOR RRAGD RREB1 RRM2 RSF1 RSPH1 RSPH14 RTKN2 RTN4RL1 RUFY3 RUNDC3A RUNX3 RXRB S100B SAMD14 SAMD4A SARAF SARDH SASH1 SBF2 SBNO2 SCAF4 SCARB1 SCIMP SCLY SCML4 SCOC SCRN1 SCRN2 SCYL1 SDC3 SDCCAG8 SDF4 SDK1 SEC13 SEC14L2 SEC24C SEC62 SECTM1 SEL1L3 SELENOI SELENOW SEMA4A SEMA4B SEMA4C SEMA4D SEMA6A SEMA7A SENP5 SENP7 SERGEF SERINC5 SERPINB1 SERPINB6 SERPINE2 SERTAD2 SESN1 SETD1B SETD3 SETDB2 SETMAR SF1 SFMBT1 SFXN1 SFXN5 SGK1 SGMS1 SGMS2 SGPP1 SGSH SH2B3 SH2D3A SH2D3C SH2D4A SH2D7 SH3BP5 SH3GL1 SH3PXD2A SH3RF1 SHBG SHC2 SHROOM3 SIAH2 SIK3 SIPA1 SIPA1L3 SIRAL2 SIRT5 SIT1 SKA2 SKI SKIL SKP1 SLA SLAMF1 SLAMF7 SLC11A2 SLC15A3 SLC16A11 SLC16A3 SLC16A4 SLC16A5 SLC17A9 SLC18A2 SLC20A2 SLC22A23 SLC24A4 SLC25A13 SLC25A17 SLC25A25 SLC25A26 SLC25A3 SLC26A11 SLC27A1 SLC27A3 SLC29A1 SLC2A6 SLC35A2 SLC35A3 SLC35B3 SLC35D2 SLC35D4 SLC35E4 SLC35F3 SLC35H1 SLC37A4 SLC38A10 SLC39A1 SLC39A11 SLC39A14 SLC40A1 SLC41A1 SLC47A1 SLC4A2 SLC4A4 SLC4A8 SLC52A1 SLC67A1 SLC6A20 SLC6A6 SLC6A7 SLC7A7 SLC7A8 SLC8A2 SLC9A1 SLC9A8 SLCO3A1 SLFN5 SMAD3 SMAD4 SMAD5 SMAD6 SMARCA4 SMARCB1 SMARCD3 SMG6 SMIM14 SMIM19 SMTN SMURF1 SMURF2 SMYD1 SNCG SNN SNU13 SNUPN SNX10 SNX18 SNX21 SNX29 SNX31 SNX8 SNX9 SOAT1 SOAT2 SOCS2 SOCS3 SOD1 SOD2 SORBS3 SORL1 SOX8 SP3 SP4 SPAG1 SPAG7 SPATA13 SPATA21 SPATA32 SPATC1 SPATS2L SPG7 SPICE1 SPIDR SPINK2 SPIRE2 SPOCK2 SPON1 SPRY4 SPSB1 SPTBN1 SQSTM1 SREBF1 SRGAP3 SRPK2 SSH1 SSH2 SSH3 ST3GAL1 ST3GAL3 ST6GAL1 ST6GALNAC1 ST6GALNAC3 ST8SIA1 ST8SIA6 STAG2 STARD3 STAT1 STAT5B STIM1 STIM2 STIMATE STK10 STK24 STMN1 STOML1 STOX1 STOX2 STRA6 STX16 STX18 STX1A SUN1 SUSD1 SUSD4 SUSD6 SVIL SVOPL SYNDIG1 SYNE1 SYNGAP1 SYNJ2 SYNPO SYNPO2L SYP SYT11 SYT12 SYT16 TAB1 TAC3 TADA2B TAF4 TAF8 TAGLN2 TAL1 TAMALIN TANGO2 TAP2 TAS1R3 TATDN2 TBC1D1 TBC1D20 TBC1D22A TBC1D4 TBK1 TBX1 TBX21 TBX4 TBXA2R TCAF1 TCF12 TCF20 TCF25 TCF7 TCF7L2 TCP11 TDRD12 TENT4B TERT TES TESC TESPA1 TEX19 TEX264 TEX55 TFAP2E TFDP1 TFEB TG TGFB3 TGFBI TGFBR2 TGFBR3 TGIF2 THADA THAP11 THAP4 THBS1 THEM4 THUMPD3 TIA1 TIAM2 TICAM1 TIE1 TIMELESS TJP2 TLE6 TLL2 TLR5 TLX1 TM4SF5 TM7SF2 TMBIM1 TMBIM6 TMC6 TMC8 TMCO4 TMEM127 TMEM131L TMEM132C TMEM144 TMEM150A TMEM150B TMEM169 TMEM177 TMEM187 TMEM204 TMEM234 TMEM245 TMEM250 TMEM26 TMEM42 TMEM62 TMEM80 TMEM9B TMPRSS13 TMT1A TNC TNFAIP8 TNFRSF13B TNFRSF19 TNFRSF1A TNFRSF1B TNFRSF21 TNFRSF25 TNFRSF4 TNFRSF8 TNFSF11 TNIK TNIP3 TNNI2 TNNT3 TNR TNRC6A TNRC6B TNS4 TOLLIP TOM1L2 TOP1 TOP1MT TOX TOX2 TP53I11 TPD52 TPD52L1 TPI1 TPK1 TPP1 TPRG1 TPST1 TPST2 TRABD2A TRAF3 TRAF5 TRAK1 TRAPPC12 TRAPPC9 TRARG1 TRAT1 TREML2 TRERF1 TRIM15 TRIM2 TRIM26 TRIM39 TRIM40 TRIM52 TRIO TRIP13 TRIP4 TRIT1 TRMO TRPM2 TRPV2 TRRAP TSGA10 TSHR TSHZ2 TSKU TSPAN1 TSPAN18 TSPAN2 TSPAN32 TSPAN5 TSPYL1 TSPYL5 TTBK1 TTC23 TTC39B TTC39C TTC7A TTC9 TTF2 TTLL11 TTYH2 TTYH3 TUBGCP2 TUT4 TUT7 TVP23A TXLNA TXNDC15 TYROBP UAP1L1 UBAC2 UBALD1 UBE2H UBE2Q2 UBE2V1 UBE3A UBE4B UBIAD1 UBOX5 UBP1 UBQLN1 UBR4 UBXN7 UCKL1 UHRF1 ULK2 UMODL1 UNC119 UNC13A UNK UNKL USP10 USP12 USP19 USP22 USP24 USP35 USP36 USP44 UTP25 UVSSA UXS1 VAC14 VAV1 VGLL4 VHL VIPR2 VMP1 VOPP1 VPS13A VPS13B VPS13D VPS26B VPS26C VPS37B VPS39 VPS52 VPS53 VPS8 VPS9D1 VSIR VWA5B1 WASF2 WBP1L WDR1 WDR25 WDR27 WDR37 WDR48 WDR7 WDR81 WDR82 WDR83 WDR90 WDSUB1 WHR1 WIPF1 WIZ WNK1 WNK2 WNT10B WNT7A WSB2 WWOX WWP1 WWTR1 XIRP1 XKR6 XPA XXYLT1 XYLT1 YLPM1 YPEL5 YWHAH ZACN ZBTB22 ZBTB24 ZBTB38 ZBTB43 ZBTB7A ZBTB7B ZC3H3 ZC3H4 ZC3H8 ZC3HAV1 ZC3HAV1L ZCCHC14 ZDHHC18 ZDHHC21 ZDHHC7 ZEB1 ZFAND3 ZFAT ZFP36L2 ZFP41 ZFPM1 ZFPM2 ZHX1 ZMAT3 ZMIZ1 ZMYND10 ZNF22 ZNF275 ZNF296 ZNF354B ZNF385A ZNF408 ZNF410 ZNF428 ZNF446 ZNF48 ZNF511 ZNF516 ZNF562 ZNF589 ZNF609 ZNF618 ZNF629 ZNF652 ZNF660 ZNF69 ZNF70 ZNF704 ZNF710 ZNF787 ZNF792 ZNF827 ZNF853 ZNF862 ZSCAN12 ZSCAN25 ZSCAN5A

Column: pone.0208915.s006.xlsx-lists_to_table-Monocyte_1
Genes (1946): A4GNT AAK1 ABCA1 ABCA2 ABCA6 ABCB9 ABCC1 ABCC3 ABCD1 ABCG1 ABHD15 ABHD2 ABHD6 ABL2 ABLIM3 ABR ABRAXAS2 ABTB3 ACACA ACAD11 ACKR3 ACOX2 ACOX3 ACOXL ACSBG1 ACSF2 ACSF3 ACSL6 ACSM5 ACTMAP ACTN1 ACVR1 ACVR1B ACVRL1 ADAM10 ADAM12 ADAMDEC1 ADAMTS14 ADAMTS17 ADAMTS8 ADAP1 ADARB1 ADCY7 ADCY9 ADGRG7 ADGRV1 ADHFE1 ADORA2A ADORA2B ADORA3 ADPGK ADSS2 ADTRP AFAP1 AFAP1L2 AFF1 AFF3 AGGF1 AGO1 AGO2 AGO4 AGT AHNAK AIF1 AIM2 AIP AK5 AKAP1 AKAP10 AKAP13 AKAP8L AKNAD1 ALCAM ALDH3B1 ALDOA ALG9 ALK ALOX5 AMDHD1 ANAPC16 ANG ANGPT4 ANK1 ANK2 ANKFN1 ANKRD10 ANKRD11 ANKRD23 ANKRD28 ANKRD33B ANKRD44 ANKRD55 ANKS1A ANKS1B ANO10 ANO6 ANXA11 ANXA2 AP1G1 AP3B1 AP3S2 APBA2 APBB1 APBB1IP APLP2 APMAP APOBEC3A APTX ARAP1 ARF1 ARFGEF1 ARHGAP22 ARHGAP26 ARHGAP9 ARHGDIB ARHGEF10L ARHGEF17 ARHGEF3 ARID3A ARID3B ARID5A ARID5B ARL15 ARL3 ARL6IP5 ARL8A ARMC12 ARMH1 ARNT2 ARPC2 ARRB1 ARSB ARSD ARSG ART3 ARTN ASAP1 ASAP2 ASB2 ASGR1 ASGR2 ASRGL1 ATF5 ATF7 ATG7 ATOH8 ATP10A ATP10B ATP10D ATP11A ATP1A1 ATP1B1 ATP2B2 ATP5MC2 ATP5MGL ATP6V0D2 ATP6V0E1 ATP6V1B2 ATP8B4 ATRIP ATXN7 ATXN7L1 AUH AVL9 AVPI1 B3GNT5 BABAM2 BACH2 BAG6 BAHCC1 BAIAP2 BBX BCAR3 BCAT1 BCCIP BCKDHA BCKDHB BCL10 BCL11A BCL2 BCL2L10 BCL2L14 BCL6 BEAN1 BGLAP BIK BIVM BLCAP BLK BLTP3B BMERB1 BMF BMPR1A BNC2 BRAF BRD2 BRD4 BRF1 BTBD1 BTBD7 BTBD9 BTN2A2 C11orf24 C12orf76 C15orf61 C1QA C1QB C1QTNF4 C1QTNF7 C1orf54 C2 C2CD2L C2orf15 C3 C3AR1 C4BPA C4orf50 C5orf46 C6orf132 C6orf47 CA13 CAB39 CACNA1A CACNA1C CACNA1D CACNA1G CACNA2D3 CACNA2D4 CACNB1 CACNB2 CACNG6 CALHM3 CALHM6 CAMK2A CAMKK2 CAND2 CAPG CAPN15 CAPN2 CAPRIN2 CARD11 CARMIL1 CARS2 CASK CASR CAST CASZ1 CATIP CAVIN1 CBFA2T3 CBR4 CBY2 CCDC102A CCDC112 CCDC12 CCDC13 CCDC146 CCDC149 CCDC157 CCDC33 CCDC47 CCDC57 CCDC88B CCDC88C CCHCR1 CCL2 CCL21 CCL22 CCL23 CCL25 CCL8 CCND2 CCNY CCR1 CCRL2 CCSER2 CD14 CD164L2 CD1B CD1D CD209 CD244 CD300C CD300E CD300LB CD36 CD44 CD48 CD55 CD58 CD68 CD79A CD86 CD9 CD93 CD96 CDA CDC123 CDC42BPB CDC42BPG CDC42EP1 CDC42EP2 CDCP1 CDH1 CDH23 CDH5 CDHR4 CDIN1 CDK17 CDK18 CDK20 CDK9 CDR2 CDS1 CEACAM20 CELF1 CEMIP2 CENPA CEP63 CEP68 CEP83 CEP85L CERS2 CES1 CETP CFAP43 CFAP65 CFAP74 CFAP92 CFAP95 CFAP97D1 CFD CFI CFP CGN CHCT1 CHI3L1 CHI3L2 CHID1 CHKB CHLSN CHMP7 CHN2 CHRNG CHST11 CHST15 CIBAR2 CIMAP1B CIRBP CIROZ CIT CKAP4 CLASRP CLCC1 CLCN1 CLCN5 CLCN7 CLDN15 CLEC12A CLEC16A CLEC17A CLIC1 CLIC4 CLIP4 CLMN CLMP CLPB CLPTM1L CLRN3 CLUL1 CMIP CMKLR1 CMSS1 CMTM4 CMTM7 CNDP2 CNIH3 COASY COL11A2 COL14A1 COL23A1 COL24A1 COL4A1 COL5A1 COL7A1 COLGALT1 COLQ COMP COPG1 COQ6 CORO1C CORO2B CORO7 CORT COTL1 COX19 CPEB3 CPNE1 CPNE5 CPNE9 CPQ CPT1B CPVL CRACR2A CRAMP1 CRAT CREB1 CREBBP CREM CRISPLD1 CRISPLD2 CRTAC1 CRY2 CRYBB1 CSF1R CSGALNACT1 CSGALNACT2 CSNK1G2 CSRP1 CTBP1 CTSB CTSZ CTXN1 CUBN CUEDC1 CUL4A CUX1 CUX2 CXCL10 CXCR4 CYB561 CYB561D1 CYB5R3 CYBRD1 CYFIP2 CYP19A1 CYP2S1 CYRIA CYSTM1 CYTH1 CYTH3 DAAM2 DAB2 DAB2IP DAG1 DAGLA DAGLB DAPK1 DAXX DBNL DCAF5 DCP1A DCPS DCUN1D2 DDAH2 DDB2 DEDD DEDD2 DEF8 DEFB1 DEGS1 DEGS2 DENND1B DENND2B DENND3 DENND4B DEPTOR DGKQ DGKZ DHCR24 DHRS3 DHRS4 DHRS9 DHX29 DIDO1 DIO1 DIP2C DKK4 DLEU7 DLGAP4 DMAC2 DMC1 DMRT1 DNA2 DNAH1 DNAH2 DNAI1 DNAJC11 DNAJC15 DNAJC5B DNAJC7 DNM2 DNMT3A DOCK2 DOCK3 DOCK5 DOT1L DPP4 DPYSL2 DQX1 DRC1 DRC8 DSE DSG2 DST DSTYK DTNB DTNBP1 DUSP10 DUSP22 DUSP3 DYNC1H1 DYNC1LI2 DZIP1 EARS2 EBF1 ECE1 ECH1 ECHDC1 ECHS1 ECM1 EDARADD EDNRB EEFSEC EEIG1 EFNB1 EGLN1 EGLN2 EHD1 EHD4 EHF EHMT1 EIF4G1 EIF4G3 ELF2 ELF4 ELOC ELOVL5 EMILIN1 EMP1 EMP3 ENC1 ENOSF1 ENOX1 ENTR1 ENTREP3 EPAS1 EPDR1 EPHB3 EPS8 ERCC1 ERI3 ERICH1 ERMAP ESPNL ESR1 ETS2 ETV3L ETV6 EVI5 EXD3 EXOC2 EXOC8 EXT1 EXTL3 F13A1 F2RL3 FABP4 FAM107B FAM110B FAM13A FAM161B FAM178B FAM193A FAM193B FAM20C FAM219A FAM227B FAM3D FAM53B FAM89A FANCE FAR1 FARS2 FBLN5 FBXL13 FBXL20 FBXO10 FBXO34 FBXO38 FBXW7 FCAMR FCER1A FCER2 FCGBP FCRLB FER FFAR4 FGF7 FIGNL2 FILIP1L FKBP5 FKRP FLNB FLRT2 FMN1 FMNL2 FNBP1 FNDC3B FOSL2 FOXK1 FOXN4 FOXO3 FOXP1 FPR1 FRMD4A FTO FUT7 FXYD3 FXYD4 FXYD7 FYCO1 FYN GABARAP GABARAPL2 GABRR2 GADD45B GALNT16 GALNT2 GALNTL6 GAS7 GASK1A GASK1B GATAD2B GBP5 GCNT2 GDPD3 GDPD4 GDPD5 GFAP GFRA2 GGA3 GINS1 GIT1 GJB6 GLB1 GLIPR1 GLTP GLUD1 GLUL GMDS GMEB2 GNA12 GNA13 GNAO1 GNAS GNE GNG7 GNL3 GOLGA5 GOLPH3 GORASP2 GOSR2 GPANK1 GPBAR1 GPD1L GPER1 GPHN GPNMB GPR148 GPR20 GPR31 GPR82 GPSM2 GPT GPT2 GPX1 GPX4 GRB2 GREB1 GRHL1 GRHL3 GRIK2 GRIK4 GRIN2D GRK5 GRK6 GSE1 GSG1 GSN GSR GSX2 GTF2E2 HACL2 HAL HCFC1R1 HCN3 HDAC3 HDAC4 HDAC7 HDHD5 HECW1 HECW2 HEG1 HEXIM1 HGF HGSNAT HIP1R HIPK1 HIVEP2 HK1 HLA-DMB HLA-DOA HLA-E HLX HMGA2 HMGCL HMGN4 HMOX1 HMOX2 HNMT HNRNPC HNRNPF HNRNPH1 HNRNPUL1 HOATZ HOPX HOXB2 HOXB5 HPCAL1 HPS4 HPSE2 HRH1 HRH2 HS6ST1 HSBP1 HSD11B1 HSD17B14 HSF2BP HSP90AA1 HSPA4 HSPB7 HSPBAP1 HTR3D HTRA1 HUS1 HYAL3 ICA1 ICAM2 ICAM3 ICAM4 ICE2 IDNK IER5 IFFO1 IFFO2 IFI6 IFIT2 IFITM1 IFNGR1 IFT140 IFT22 IFT80 IGF1R IGF2BP2 IGF2BP3 IGFBP6 IGFL3 IGHMBP2 IGSF21 IGSF6 IGSF8 IGSF9 IKBKE IKZF1 IL10 IL12B IL17RD IL18 IL18RAP IL1A IL1RN IL20RB IL21R IL23A IL27 IL2RA IL36A IL37 IL40 IL4I1 ILDR1 IMPDH1 INAVA INF2 INPP4A INPP5A INPP5B INPP5D INPP5K INSR INSYN2B INTS12 INTS9 IPCEF1 IQCE IQCN IQGAP2 IQGAP3 IQSEC1 IRAG1 IRAG2 IRAK2 IRF2 IRF8 IRS2 ISG20 ISL2 ISYNA1 ITGA4 ITGA7 ITGA9 ITGAD ITGB1BP2 ITGB2 ITGB5 ITIH4 ITM2C ITPK1 ITPRIP ITPRIPL2 JADE2 JAK1 JAM3 JAML JARID2 JAZF1 KANK1 KBTBD4 KCMF1 KCNA3 KCNA7 KCNAB1 KCNAB2 KCNE1 KCNE5 KCNIP1 KCNJ5 KCNJ9 KCNMA1 KCNMB1 KCNQ1 KCTD19 KCTD2 KDM2A KDM2B KDM4C KDM5B KEL KHNYN KIAA0319L KIAA0513 KIAA0930 KIAA1549 KIAA1614 KIF13A KIF13B KIF21B KIF26B KIF7 KIF9 KIFC3 KLC1 KLF12 KLF4 KLF7 KLHDC7B KLHL18 KLHL31 KLHL40 KLK10 KPNA5 KRT16 KRT18 KRT36 KRT7 KRT80 KRTAP2-4 KSR1 KYAT1 KYAT3 LACTB2 LAMA3 LAMA4 LAMB3 LANCL2 LAPTM5 LARP4B LBX2 LCK LCLAT1 LCN6 LDLR LDLRAD2 LDLRAD4 LEPR LEPROT LEPROTL1 LGALS1 LGALS2 LHFPL2 LHPP LILRB1 LILRB4 LILRB5 LIMCH1 LIMD1 LIMS2 LIPA LIPC LITAF LLGL2 LMF1 LMNA LMO1 LMO2 LMO4 LMTK3 LNX1 LONRF1 LOXL2 LPCAT1 LPCAT3 LPP LPXN LRCH1 LRGUK LRIG1 LRMDA LRP1 LRP3 LRP5 LRRC17 LRRC36 LRRC43 LRRC47 LRRC49 LRRC71 LRRC73 LRRC74A LRRC8A LRRFIP1 LSG1 LSP1 LST1 LY6D LY6H LY86 LYRM4 LYRM7 LYSMD1 LYZ LZTS2 MACC1 MACF1 MACROH2A1 MAD1L1 MADD MAFF MAFG MAGEF1 MAGI1 MALT1 MAML1 MAML2 MAML3 MAN1C1 MAP2K6 MAP3K1 MAP3K14 MAP3K8 MAP4K4 MAPK1 MAPKAPK3 MAPT MAST3 MAST4 MAT1A MATN1 MBNL1 MBTPS2 MCAM MCC MCF2L MCF2L2 MCFD2 MCM2 MCU MCUR1 MDN1 MED12L MED13L MED24 MEF2D MEFV MEPCE MERTK MEST MET METRNL METTL22 METTL9 MEX3A MFAP2 MFN2 MFSD2A MFSD6 MGAT5 MGRN1 MICAL2 MICU1 MITF MKLN1 MKNK1 MLKL MLLT3 MMP19 MMRN2 MND1 MNMIP1 MOB1B MOB3A MOB3B MORC3 MORN3 MOSPD2 MPPE1 MPRIP MPZL2 MRAS MRM2 MRPL16 MRPL54 MRPS12 MS4A6A MS4A7 MSH6 MSI2 MSLN MSR1 MSRA MT1E MTARC1 MTHFR MTMR11 MTMR4 MTMR7 MUSK MX1 MXI1 MYBPH MYDGF MYEOV MYH10 MYLK4 MYO18A MYO1B MYO1D MYO1G MYO5A MYO7B MYO9B MYOF MYPN N4BP2L1 NACC2 NANOG NAT16 NAV1 NBEA NCAPD2 NCK2 NCKAP5L NCOR2 NCR3 NDOR1 NDRG2 NDUFA12 NDUFS3 NECTIN4 NEDD4L NEDD9 NF1 NFATC1 NFATC2 NFE2L2 NFE2L3 NFIC NFRKB NFU1 NFXL1 NGFR NHSL1 NIBAN2 NIN NINJ2 NKAPL NLRC3 NLRP12 NLRP3 NLRP7 NME9 NMNAT2 NMNAT3 NOC2L NOD1 NOP14 NOP58 NOTCH1 NOTCH4 NOX5 NPEPL1 NPFFR1 NPLOC4 NPTN NR1H3 NRDC NREP NRM NRROS NRXN2 NSL1 NSMCE2 NSUN2 NT5C2 NT5C3A NT5DC2 NT5E NTM NTN1 NTRK3 NUDCD3 NUDT1 NUDT5 NUP153 NUP210 NUP62 NUP93 NUPR1 NXN OBSCN OGA OGDH OLFML3 OMG OR13A1 OR52K1 OTUD7A OXER1 OXR1 P2RX3 P2RX7 P2RY13 P2RY6 P3H1 PACRG PACS1 PACS2 PACSIN1 PADI1 PAG1 PAK1 PALLD PALS1 PANX1 PAPLN PAQR8 PARN PARP4 PARVG PATL1 PAX8 PAXX PBX1 PBX2 PCED1B PCID2 PCK2 PCLO PCNT PCNX2 PCTP PCYT2 PDE11A PDE3A PDE4B PDE7B PDGFRB PDIK1L PDLIM4 PDLIM7 PDS5A PDXK PDZD7 PEPD PFAS PFKFB1 PFKFB3 PFKP PHETA1 PHF1 PHF10 PHF23 PHLDB1 PHLDB3 PHRF1 PHTF2 PIEZO1 PIGR PIK3AP1 PIK3CD PILRA PILRB PINX1 PIP4K2A PIPOX PITPNC1 PITPNM2 PJVK PLA2G12B PLA2G15 PLAAT3 PLAAT5 PLAT PLBD1 PLCD1 PLCL2 PLEC PLEKHA2 PLEKHA5 PLEKHA6 PLEKHF1 PLEKHG3 PLEKHG7 PLEKHO2 PLET1 PLPPR2 PLXDC1 PLXNA2 PLXNB2 PMFBP1 PNKD PNMA5 POLR1A POLR1F POLR1G POLR3E POMGNT1 POR POT1 POU6F1 PPARG PPARGC1B PPCDC PPM1F PPP1R15A PPP1R27 PPP2R5C PPP3R1 PPP6R2 PPP6R3 PPT1 PRAG1 PRCP PRDM10 PRDM16 PRDM2 PRICKLE4 PRKAG2 PRKAR1B PRKCE PRKCZ PRKD3 PRKG1 PRKN PRKRA PRLR PRMT3 PROKR1 PRORP PROX1 PRPF38B PRR3 PRR5L PRSS36 PRTFDC1 PSCA PSD4 PSMB8 PSMD8 PSORS1C1 PSTPIP2 PTAFR PTK2B PTPA PTPRC PTPRCAP PTPRE PTPRH PTPRN2 PTPRO PTTG1IP PUDP PVRIG PWWP2B PYCARD PYY QSOX1 RAB17 RAB20 RAB24 RAB43 RAD51B RAD9B RALB RALGAPA2 RAP1GAP2 RAPGEF5 RARA RARB RARG RASA3 RASAL2 RASGEF1C RASGRF1 RASGRP3 RASSF1 RBBP8 RBCK1 RBKS RBM12 RBM33 RBM38 RBM47 RCAN1 RCAN2 RCC2 RCVRN REC114 REEP5 RELB RELL1 RELT RERE RFFL RFX1 RGL2 RGL4 RGS10 RGS12 RGS17 RHBDD2 RHBDF1 RHBDF2 RHEX RHOBTB3 RHOH RHOT2 RIBC2 RIN2 RIN3 RIOX2 RIPOR1 RMDN1 RNASE1 RNASE13 RNASE4 RNASE7 RNF115 RNF13 RNF130 RNF145 RNF170 RNF214 RNF217 RNF220 RNF34 RNF44 RNF6 RNF7 RNLS RNMT ROBO1 ROBO4 RPH3AL RPL22 RPN1 RPRD1B RPS15 RPS6KA1 RPS6KA2 RPTOR RRAGA RSRC2 RTEL1 RTN4RL1 RTP2 RUBCN RUFY3 RUNX1 RXFP1 RXFP4 RXRA RXRB S100A12 S100A13 S100A14 S100A2 S100A3 S100A5 S100A6 S100PBP SACK1A SACK1G SAMD12 SAMD14 SAMD4A SAMD7 SAMD8 SASH1 SATB1 SBF1 SCAI SCAMP3 SCAND3 SCARB1 SCARF1 SCN11A SCN2B SCN4B SCNN1A SCO2 SCOC SCPEP1 SCRT2 SCUBE3 SDCCAG8 SEC22C SEC23B SECTM1 SEL1L3 SEMA5B SENP3 SERGEF SERINC5 SERPINA1 SERPINE3 SERPINF1 SERTAD4 SESTD1 SETD1B SETD7 SEZ6 SF3A1 SF3B4 SFI1 SFT2D3 SFXN5 SGK1 SH2B2 SH2D3A SH2D4A SH3BP4 SH3BP5 SH3BP5L SH3PXD2B SH3TC1 SH3TC2 SHANK2 SHB SHC2 SHCBP1 SHROOM3 SHTN1 SIAH1 SIGLEC1 SIGLEC12 SIGLEC16 SIGLEC7 SIK1 SIK3 SIL1 SIPA1 SIPA1L1 SIRPA SIRPB2 SIRT5 SIRT7 SKI SLA2 SLAMF6 SLC11A1 SLC12A3 SLC12A4 SLC12A7 SLC12A8 SLC13A3 SLC15A4 SLC16A3 SLC17A2 SLC22A11 SLC22A15 SLC22A23 SLC22A5 SLC23A2 SLC25A12 SLC25A13 SLC25A25 SLC25A37 SLC25A45 SLC26A9 SLC27A1 SLC29A3 SLC2A1 SLC2A9 SLC34A1 SLC35B1 SLC35F3 SLC37A2 SLC38A12 SLC39A13 SLC43A2 SLC44A1 SLC46A1 SLC47A1 SLC49A3 SLC4A1AP SLC4A4 SLC4A5 SLC4A8 SLC5A10 SLC67A1 SLC6A12 SLC7A10 SLC7A11 SLC7A14 SLC7A7 SLC8A1 SLC8B1 SLC9C2 SLCO2B1 SLCO3A1 SLCO4A1 SLIT1 SMAP1 SMARCA2 SMARCA4 SMARCD1 SMC5 SMCO4 SMG5 SMG9 SMIM11 SMIM3 SMURF1 SMYD3 SNCG SND1 SNORC SNRPA SNRPC SNX22 SNX27 SNX33 SOAT2 SOD3 SORBS3 SP140 SP140L SP6 SPAG4 SPARC SPATA12 SPATA13 SPATA31G1 SPATS1 SPATS2L SPECC1 SPEN SPIDR SPINT4 SPIRE2 SPMIP3 SPNS3 SPON1 SPON2 SPOP SPRED2 SPRTN SPRY4 SPTBN1 SPTSSA SPTY2D1 SQSTM1 SRC SRD5A1 SREBF1 SREK1 SRGAP2 SRPX2 SRRM2 SRRT SSBP4 SSC4D SSH1 SSR3 SSU72 ST14 ST3GAL3 ST6GALNAC2 ST7 STAB1 STAR STARD13 STAT5A STEAP4 STK39 STK40 STMN2 STOML1 STON2 STRN3 STX11 STXBP1 STXBP2 STXBP6 SUB1 SUCO SUFU SUGCT SUPT7L SURF6 SVBP SVIL SYNE2 SYNGAP1 SYNJ1 SYNJ2 SYNPO SYNPO2 SYNPO2L SYT17 SYT6 SYTL3 SZRD1 TAB2 TACC2 TACR2 TAF1B TAF5L TAFA5 TAMALIN TANC2 TANGO2 TANGO6 TARBP2 TBC1D1 TBC1D14 TBC1D16 TBC1D24 TBC1D31 TBC1D4 TBCD TBL1XR1 TBPL1 TBXAS1 TCAIM TCEA3 TCERG1 TCF12 TCF19 TCF7L2 TCIRG1 TCP11L1 TDP2 TDRD7 TEAD1 TECPR1 TENM4 TENT4B TENT5B TESC TEX14 TEX2 TG TGIF1 TGM5 THADA THAP10 THBS4 THEM5 THOC6 TIAM2 TIFAB TIGD2 TIMD4 TIMM10B TIMM44 TIMP2 TIPE2 TK1 TK2 TLE1 TLL2 TLR6 TLR7 TM4SF19 TM4SF4 TM4SF5 TM7SF3 TM9SF4 TMC1 TMC3 TMC6 TMC8 TMCO1 TMCO6 TMED7 TMED7-TICAM2 TMEM108 TMEM120B TMEM121B TMEM126A TMEM131L TMEM154 TMEM175 TMEM18 TMEM183A TMEM202 TMEM204 TMEM243 TMEM255A TMEM266 TMEM267 TMEM33 TMEM51 TMEM79 TMEM80 TMEM8B TMEM91 TMIE TMIGD2 TMOD3 TMPRSS4 TMSB15B TNFRSF10A TNFRSF21 TNFSF12 TNFSF12-TNFSF13 TNFSF13 TNIP1 TNIP3 TNK1 TNK2 TNNI2 TNRC18 TNRC6B TNRC6C TNS1 TOGARAM2 TOM1L2 TOMM20L TOMM40L TOP1MT TOR2A TOX TP53BP1 TP63 TPCN1 TPCN2 TPD52 TRABD2A TRAF1 TRAF3 TRAF3IP2 TRAF5 TRAF6 TRAK1 TREM1 TREM2 TREX1 TRHR TRIB1 TRIM10 TRIM15 TRIM21 TRIM22 TRIM35 TRIM44 TRIM7 TRIM72 TRIO TRMT10C TRPM1 TRPM3 TRPM4 TRPV2 TRRAP TSBP1 TSC22D4 TSGA10 TSGA13 TSNARE1 TSPAN1 TSPAN14 TSPAN18 TSPAN2 TSPAN3 TSPO2 TSPOAP1 TTC19 TTC7A TTC7B TTLL4 TTLL5 TTN TTYH2 TTYH3 TUBGCP2 TULP4 TXNRD1 TYK2 TYMP UBA5 UBE2D1 UBE2J2 UBE2L6 UBN1 UBP1 UBR1 UBXN11 UCK1 UCK2 UCN2 UEVLD UGCG UNC5B UNC93B1 UPF1 UPK1B UQCR10 URGCP USF2 USP10 USP7 UST UVSSA VASH1 VAV2 VAV3 VCAM1 VCAN VPS13B VPS13D VPS25 VPS29 VPS37B VPS52 VPS53 VSIR VWA3B VWA5A VWF WDFY1 WDR1 WDR49 WDR54 WDR81 WDR90 WFS1 WIPF1 WIPI2 WNT2B WRAP73 WSB1 WWOX WWP2 XAF1 XDH XRCC3 XRCC4 XRCC5 XRN2 XXYLT1 XYLT1 YAP1 YARS1 YIPF4 YJU2B YWHAG ZBTB34 ZBTB38 ZBTB44 ZBTB7A ZBTB9 ZC2HC1B ZC3H3 ZC3HAV1 ZCCHC24 ZDHHC18 ZDHHC3 ZDHHC7 ZEB2 ZFAT ZFR ZFR2 ZFYVE26 ZFYVE28 ZKSCAN1 ZMAT5 ZMIZ1 ZMYM5 ZNF169 ZNF212 ZNF250 ZNF264 ZNF282 ZNF367 ZNF385A ZNF438 ZNF469 ZNF589 ZNF609 ZNF704 ZNF710 ZNF750 ZNF783 ZNF827 ZNRF1 ZNRF2 ZP3 ZPR1 ZSWIM6 ZSWIM7 ZYX ZZEF1
